Paper: PMC11148322
Source: Rummagene, which extracts columns of genes from supplementary tables. Genes are given as human symbols even where the study used another organism, and not in the table's order.

Column: Table_1.DOCX-0-SubjectID
Genes (15): ALS2, ANG, FIG4, FUS, GLOD4, OPTN, PSMA2, PSMA3, PSMA4, PSMB1, SETX, SOD1, SPG11, TARDBP, VAPB
